Paper: PMC12092299
Gene lists read by software from the paper's tables and supplementary files (Rummagene). Names were converted to human gene symbols, whatever the organism studied; row order is not kept.

Column: 43587_2025_847_MOESM15_ESM.xlsx-Supplementary_Table_10-Unnamed_1
Genes (37): TUBB4B, PCNA, CDC20, MCM5, CCNB2, KIF23, MCM4, UNG, CDK1, EXO1, RAD51, TIPIN, CKAP5, RFC2, G2E3, CDC45, MCM6, TPX2, UBR7, RPA2, RRM1, DTL, SLBP, CTCF, MCM2, FEN1, NEK2, CENPE, BLM, NDC80, TOP2A, LBR, CDC6, BIRC5, SMC4, MSH2, CLSPN
